Paper: PMC7937654
Gene lists read by software from the paper's tables and supplementary files (Rummagene). Names were converted to human gene symbols, whatever the organism studied; row order is not kept.

Column: main.nxml--Name_Accession_No
Genes (6): CXCL8, GAPDH, IL1B, IL6, NLRP3, PTGS2
